Gene lists read by software from the paper's tables and supplementary files (Rummagene). Names were converted to human gene symbols, whatever the organism studied; row order is not kept.

Genes (16): NDP, PAN3, MFN2, RACGAP1, HIPK3, PABPC1, SEPTIN9, DNMT1, MUC16, ABCB10, NRIP1, EIF6, CEP128, CDYL, RNF121, MTO1
Column: main.nxml--Origin_of_gene; main.nxml--Ensembl_no
Caption: are potential diagnostic and prognostic biomarkers and promising molecular therapeutic targets in human cancer (**Table 1**)  circRNAs associated with autophagy regulation in human cancerENSG00000130816ENSG00000153046ENSG00000181143ENSG00000135297ENSG00000137522ENSG00000116688ENSG00000152520ENSG00000242372NDENSG00000161800ENSG00000070756ENSG00000135776ENSG00000100629ENSG00000110422ENSG00000180530ENSG00000277209ENSG00000184640ENSG00000288642

Paper: PMC8142048
